Source: Rummagene, which extracts columns of genes from supplementary tables. Genes are given as human symbols even where the study used another organism, and not in the table's order.

Genes (9): DNPH1, EMG1, GAR1, NMD3, NOP10, NOP58, RIOK1, RIOK2, SBDS
Column: Data_Sheet_2.XLSX-Table_S4-Unnamed_7
Caption: in the S. solfataricus P1 genome, referred to in the following as “precipitated proteins” (**Supplementary Tables S1, S2**)  Click here for additional data file

Paper: PMC9932318
